Paper: PMC7844980
Gene lists read by software from the paper's tables and supplementary files (Rummagene). Names were converted to human gene symbols, whatever the organism studied; row order is not kept.

Column: 12883_2021_Article_2050.nxml--ABHD5
Caption: the proband and the parents were collected and high-throughput genomic sequencing (next-generation sequencing) of **2**  Summary of all genes covered by the panelANO5CACNA1SCHRNA1COL12A1COQ6DESDPAGT1ETFAFKTNGNEHNRNPA2B1KBTBD13KIF21ALDB3MEGF10MUSKMYH8PDSS1PIEZO2POLG2PUS1SCN5ASLC16A2SNAP25SYT2TNPO3TTRZBTB42
Genes (29): AGK ATP2A1 CAPN3 CHRNB1 COL13A1 COQ7 DGUOK DPM1 ETFB FLNA GYG1 HNRNPDL KCNA1 KLHL40 LDHA MGME1 MYBPC1 MYLK2 PDSS2 PLEC POMGNT1 PYGM SELENON SLC22A5 SPAST TCAP TOR1A TUBB3 ZC4H2

Column: 12883_2021_Article_2050.nxml--ACAD8
Genes (28): AGL ATP5F1A CAV3 CHRND COL6A1 COQ8A DMD DPM2 ETFDH FLNC GYS1 HSPG2 KCNE3 KLHL41 LMNA MLYCD MYBPC3 MYO9A PFKM PLOD1 POMGNT2 RAPSN SGCA SLC25A1 SPEG TIA1 TOR1AIP1 TWNK

Column: 12883_2021_Article_2050.nxml--ACADL
Genes (28): AGRN B3GALNT2 CAVIN1 CHRNE COL6A2 COQ9 DNA2 DYSF ETHE1 G6PC1 HACD1 IGHMBP2 KCNE4 KLHL9 LMOD3 MPV17 MYF6 MYOT PGAM2 PLOD2 POMK RBCK1 SGCB SLC25A20 STIM1 TK2 TPM2 TYMP

Column: 12883_2021_Article_2050.nxml--ACADM
Genes (28): ALDOA B4GAT1 CCDC78 CHRNG COL6A3 CPT1A DNAJB6 ECEL1 FBXL4 GAA HADH ISCU KCNH2 LAMA2 LPIN1 MSTN MYH14 NDUFB3 PGK1 PLOD3 POMT1 RRM2B SGCD SLC25A4 SUCLA2 TMEM43 TPM3 VCP

Column: 12883_2021_Article_2050.nxml--ACADS
Genes (28): ALG13 BAG3 CFL2 CHST14 COLQ CPT2 CRPPA DNM2 ELP1 FHL1 GBE1 HADHA KCNJ16 LAMB2 LRP4 MTM1 MYH2 NEB PGM1 PMM2 POMT2 RXYLT1 SGCE SLC37A4 SUCLG1 TNNI2 TRAPPC11 VPS13A

Column: 12883_2021_Article_2050.nxml--ACADVL
Genes (28): ALG14 BIN1 CHAT CLCN1 COQ2 CRYAB DOK7 EMD FKBP14 GFPT1 HADHB ITGA7 KCNJ2 LAMP2 MAMLD1 MTMR14 MYH3 OPA1 PHKA1 PNPLA2 PREPL RYR1 SGCG SLC3A1 SYNE1 TNNT1 TRIM32 XK

Column: 12883_2021_Article_2050.nxml--ACTA1
Genes (28): ALG2 CACNA1A CHKB CNTN1 COQ4 DAG1 DOLK ENO3 FKRP GMPPB HNRNPA1 ITGA9 KCNQ1 LARGE1 MATR3 MTTP MYH7 PABPN1 PHOX2A POLG PRKAG2 SCN4A SIL1 SLC5A7 SYNE2 TNNT3 TTN YARS2

Column: 12883_2021_Article_2050.nxml--ACVR1
Genes (28): ANO5 CACNA1S CHRNA1 COL12A1 COQ6 DES DPAGT1 ETFA FKTN GNE HNRNPA2B1 KBTBD13 KIF21A LDB3 MEGF10 MUSK MYH8 PDSS1 PIEZO2 POLG2 PUS1 SCN5A SLC16A2 SNAP25 SYT2 TNPO3 TTR ZBTB42
